Paper: PMC8874698
Source: Rummagene, which extracts columns of genes from supplementary tables. Genes are given as human symbols even where the study used another organism, and not in the table's order.

Column: jcm-11-00947.nxml--Abbreviation
Caption: influenced by molecules such as KAT5 (TIP60), p300, HDAC6, HDAC7, HDAC9, HDAC10, and SIRT1 (**Table 4**)  Effect of enzymes on the acetylation process of the Foxp3 transcription factorTIP60p300HDAC6HDAC7HDAC9HDAC10SIRT1
Genes (7): EP300, HDAC6, HDAC7, SIRT1, HDAC10, HDAC9, KAT5
